Paper: PMC7040213
Source: Rummagene, which extracts columns of genes from supplementary tables. Genes are given as human symbols even where the study used another organism, and not in the table's order.

Column: jrd-66-075.nxml--Gene
Caption: Biotechnological Information (NCBI) primer designing tool Primer-BLAST [22] based on the reported bovine sequences (**Table 2**)  Primers used for quantitative real-time PCRCYP21A2CYP11B1NR3C2HSD11B2GAPDH
Genes (5): CYP11B1 CYP21A2 GAPDH HSD11B2 NR3C2
